Paper: PMC12303680
Gene lists read by software from the paper's tables and supplementary files (Rummagene). Names were converted to human gene symbols, whatever the organism studied; row order is not kept.

Column: jcn-21-340-s001.pdf-0-Gene
Genes (21): ABRAXAS1, ADAMTS14, ARHGAP18, ARMC3, CAPN11, CCNG1, CD209, DECR1, DOCK10, FRMPD1, GZMK, INPP5J, MYH8, RAD54L, RNPEPL1, SLC27A3, SLC9B1, THSD7A, UGGT1, UGT1A9, ZNF479

Column: jcn-21-340-s001.pdf-1-INO80
Genes (22): ACSM1, APC, AQR, ARSD, ATP2C2, CIC, CYP24A1, DCDC1, GNA14, IFI44, ISOC2, LDLR, MTHFR, MYOC, NLRP8, SERPINC1, SERPINI1, SLC34A1, SLC7A13, SPICE1, TRPS1, TTC28

Column: jcn-21-340-s001.pdf-2-SCN10A
Genes (23): ABCB5, ATM, CAPSL, ENTPD3, EP400, FLT4, GALNT12, GRM5, KRT6B, MARS1, METTL2B, NARS1, NQO2, PEBP4, PLPPR3, RAG1, REEP1, SLC34A1, TENM4, TMC7, TTYH2, TULP4, TYR

Column: jcn-21-340-s001.pdf-3-SSTR4
Genes (24): ABCC12, ARSD, BMP8B, CLPB, DHRS9, DNER, FCN1, FIMP1, FZD1, GRIN1, HABP2, HHIPL2, HOXA11, KCNMB1, KCNN2, KIF19, KRT6C, PCDHB16, PCDHB7, PDGFRB, PLCB2, SERPINA12, TRPS1, USP38

Column: jcn-21-340-s001.pdf-4-ARSD
Genes (23): ACLY, ACP7, ADAM8, ANXA13, ARID5B, ARSD, ATM, CADM4, CSMD2, DNAJA3, ERVW-1, EXO1, EXOC3L1, IRAK3, KCNE2, MAN2B2, MAP3K6, PDPR, SLC22A3, SLC25A5, SLC28A2, SV2C, SYNGR2

Column: jcn-21-340-s001.pdf-5-TBX1
Genes (24): ALKBH3, ATP1B4, CADM4, EPN3, ERVW-1, GATA3, HCN4, IQCH, JAK2, KDM4C, MYH14, MYOC, NAGPA, NES, PDE11A, PIWIL1, RAPGEF2, SEC23B, SETD3, SLC44A5, SLC9B1, TFPT, TM4SF1, TMC3

Column: jcn-21-340-s001.pdf-6-SMPD1
Genes (22): ADAMTS18, ADAMTS5, ADGRE2, ADGRF1, ALDH3B2, BMP4, CAPN12, CDKL3, CYP2D6, DIAPH3, DUOXA1, LPIN3, OLFML3, OSGIN1, RTKN2, SBDS, SCARA5, SLC4A3, SLC7A2, SLC9B1, ST7L, STYK1

Column: jcn-21-340-s001.pdf-7-HCN3
Genes (24): ARSD, CLDN3, CMYA5, CORO7, CPEB2, EXOG, FARP1, GC, GPR84, KLK13, LARP1, MYO1A, NOX3, PCDHA1, PDE11A, RUFY1, SCARA5, SETMAR, SFI1, SIM2, SLC15A3, SLC9B1, ZNF746, ZRANB3

Column: jcn-21-340-s001.pdf-8-ACOT12
Genes (24): ABCB6, ARHGEF6, CDK15, DIP2A, DUOXA1, ENPEP, FTCD, GABRR2, GPR142, HABP2, KCNAB3, KIRREL3, MAP10, MEP1B, MYH4, MYH6, MYO19, RRH, SDCBP2, SERPINB9, SLC47A1, TNNT2, TTC21B, WDR12

Column: jcn-21-340-s001.pdf-9-CFTR
Genes (23): AKAP7, ARSD, CCN1, CTF1, DDIAS, FH, FRG1, HCRTR1, HECTD3, KLHL7, MPPE1, MYH4, PAPPA, PARD3B, PAX8, PEAR1, PIEZO2, POU5F1B, PRSS1, PRSS55, SEC23B, SEC31B, SENP6

Column: jcn-21-340-s001.pdf-10-KMO
Genes (24): ARL9, BCAT1, CADM4, CD37, CYP26B1, CYP4F3, INSR, MARCHF8, MEIS3, METTL21A, MIER1, MYH4, PABPC3, PLS1, RAD52, SCG3, SEC31B, SHC1, SLC2A11, SPATA20, SPTA1, TBC1D17, TTC28, TUBA3D

Column: jcn-21-340-s001.pdf-11-SLC9B1
Genes (5): ARSD, DCAF13, FCN1, RNGTT, SLC25A5
